Paper: PMC2709885
Gene lists read by software from the paper's tables and supplementary files (Rummagene). Names were converted to human gene symbols, whatever the organism studied; row order is not kept.

Column: ehp157.nxml--Gene
Caption: Table **3**  Genotyping resultsCYP1A2RMCYP2C19Uncertain functional statusCYP2B6CYP2C9CYP3A4CYP3A5
Genes (7): AMACR, CYP1A2, CYP2B6, CYP2C19, CYP2C9, CYP3A4, CYP3A5
